Gene lists read by software from the paper's tables and supplementary files (Rummagene). Names were converted to human gene symbols, whatever the organism studied; row order is not kept.

Genes (7): CHST1 CHST3 HS6ST1 CHPF HS6ST3 CHST11 CHST12
Column: nihpp-2023.11.17.567640v1.nxml--Genes
Caption: [25,68–72]. Genetic variance in GAG-related genes appears to be linked with multiple cardiovascular dysfunctions (**Table 1**)  Cardiovascular phenotypes associated with genetic variance in glycosaminoglycan metabolism, synthesis, and degradationCHPFHAS 2CHST3UST and CHST12UST and SULF2CHST1CHST11CHST11 and HS6ST3CHST12CHST12, NAGLU and HS6ST3HS6ST1HS6ST3

Paper: PMC10680868
